Paper: PMC11893631
Gene lists read by software from the paper's tables and supplementary files (Rummagene). Names were converted to human gene symbols, whatever the organism studied; row order is not kept.

Column: 11102_2025_Article_1498.nxml-Table_1-Gene
Genes (36): ANOS1, ATR, ATRX, AXL, BCOR, BMP4, CHD7, CREBBP, EP300, FGF10, FGF8, FGFR1, FGFR2, FLNA, GATA2, GLI2, GNRHR, IGSF1, LHX2, LHX3, LRP2, MED12, NR0B1, OTX2, PAX5, PAX6, PAX7, PROP1, PTCH1, SHH, SIX6, SOX10, SOX3, SOX9, SUFU, TCF7L1

Column: 11102_2025_1498_MOESM1_ESM.docx-1-Gene
Genes (27): ANOS1, ATR, ATRX, AXL, BCOR, BMP4, CHD7, CREBBP, EP300, FGF8, FGFR1, FGFR2, FLNA, GATA2, GLI2, IGSF1, LRP2, MED12, OTX2, PAX5, PAX6, PAX7, PROP1, PTCH1, SHH, SUFU, TCF7L1
